Paper: PMC10547253
Gene lists read by software from the paper's tables and supplementary files (Rummagene). Names were converted to human gene symbols, whatever the organism studied; row order is not kept.

Column: Supplemental_Fig_S4.pdf-1-Unnamed_8
Genes (8): DDX55 HNRNPK IGF2BP3 LIN28B LSM11 RPS3 SND1 SUB1

Column: Supplemental_Fig_S4.pdf-2-AKAP1
Genes (13): BCLAF1 DDX3X EIF3H FXR2 GRWD1 HLTF IGF2BP1 LARP4 PABPN1 PCBP1 PCBP2 RBM15 SRSF1

Column: Supplemental_Table_S2.xlsx-Sheet1-Supplemental_Table_S2
Genes (82): AGGF1 AKAP1 AKAP8L AUH BCCIP BCLAF1 BUD13 CSTF2 CSTF2T DDX24 DDX3X DDX59 DDX6 DKC1 EIF3H FAM120A FASTKD4 FKBP4 FUBP3 FUS FXR1 GPKOW GRSF1 GRWD1 GTF2F1 HLTF HNRNPA1 HNRNPK HNRNPL HNRNPM HNRNPU HNRNPUL1 IGF2BP1 IGF2BP2 IGF2BP3 ILF3 KHSRP LARP4 LIN28B LSM11 METAP2 MTPAP NCBP2 NKRF PCBP2 PPIG PPIL4 PRPF8 PTBP1 PUM2 QKI RBFOX2 RBM15 RBM22 RBM5 RPS3 SAFB2 SF3A3 SF3B4 SFPQ SLTM SMNDC1 SND1 SRSF1 SRSF7 SRSF9 SUB1 SUGP2 SUPV3L1 TAF15 TARDBP TIA1 TRA2A U2AF1 U2AF2 UCHL5 UPF1 XRCC6 YBX3 YWHAG ZNF622 ZNF800
